Paper: PMC8034580
Source: Rummagene, which extracts columns of genes from supplementary tables. Genes are given as human symbols even where the study used another organism, and not in the table's order.

Column: HEP4-5-598.nxml--Gene
Caption: Metabochip and were tested for association with fibrosis stage in each sex/menopause group separately.( **3**)  Sex/Menopausal Status‐Specific Effects on SNPs Associated With NAFLD Fibrosis in the LiteratureBetaIL6RADIPOR1GCKRPPARGSCAPADIPOQABCG2HFECDKN1ALOC157273ABCC2ERLIN1TCF7L2NCANTM6SF2PNPLA3
Genes (15): ABCC2 ABCG2 ADIPOQ ADIPOR1 CDKN1A ERLIN1 GCKR HFE IL6R NCAN PNPLA3 PPARG SCAP TCF7L2 TM6SF2
